Paper: PMC8058453
Gene lists read by software from the paper's tables and supplementary files (Rummagene). Names were converted to human gene symbols, whatever the organism studied; row order is not kept.

Column: Table_1.xlsx-Sheet1-Unnamed_6
Caption: a heterogeneous mutation and only one patient (P73) harbored a homozygous ROS VUS ( **Table S1**)  Click here for additional data file
Genes (7): ERBB2, ROS1, MET, EGFR, BRAF, RET, ALK
